Source: Rummagene, which extracts columns of genes from supplementary tables. Genes are given as human symbols even where the study used another organism, and not in the table's order.

Genes (5): DNM1L OPA1 PPARGC1A PRKAA1 SIRT1
Column: pone.0205480.s002.xlsx-log2_Change-Unnamed_10
Caption: in triplicate. Statistically different results were determined using Student's t test for unpaired samples. **S2 Supporting Information**  Ct values for selected mitochondrial regulatory genes for heart, liver, lung, breast and thigh for the RES and SUS research lines.Excel file containing raw data for Ct values for replicate samples along with calculations of ΔCt, ΔΔCt, and p-values for each tissue.(XLSX)  Click here for additional data file

Paper: PMC6417772
